Gene lists read by software from the paper's tables and supplementary files (Rummagene). Names were converted to human gene symbols, whatever the organism studied; row order is not kept.

Genes (498): TKT, DBF4, TRIB3, GRB7, USP46, MACROD1, EGFR, NR2C2, ACADM, LRMDA, NR2F1, AXL, CLTCL1, ZBTB46, RASSF1, H3C4, NLRP11, ACTN1, CFLAR, DMTF1, SYT2, PICK1, HOXB3, WDR25, EIF3H, MAPKAPK5, DNM1, MFHAS1, BAIAP2L1, IGF1R, NOC4L, VDAC1, UBTF, CCDC12, ADGRL1, BUD13, TCF4, NOP56, TLR5, SPTAN1, NOP58, PIK3CD, ZBTB16, RPSA, HEG1, NEO1, PSMG4, MTA3, CERS6, RARG, AIP, NFIA, TCERG1L, PHLPP1, KLHL32, EVX1, SH3RF1, NAIF1, CDYL, NEDD9, S100A13, EIF3L, LRPAP1, WASL, CAPZB, PRKCZ, RPF2, MPRIP, DOCK4, ADGRB1, SLC11A2, TEAD1, POLR2C, LRFN3, PMEL, SLC6A1, CPPED1, HOXB13, CTBP2, E2F1, SS18L1, RBM5, PBX1, BCL2L1, PTPN2, PTPN1, ALDH1B1, PTPRU, ANK1, GAK, NEGR1, TRIM27, ENO1, SLIT3, SRPK2, KIFC1, RGS10, UBE2E1, YWHAQ, TRIM39, LRCH4, NFKB2, CBX3, LSM5, CMKLR2, RALGDS, CTDP1, HOXC8, HIRIP3, INSR, PIM1, ACTBL2, KSR2, PDX1, ASNS, TMOD3, SLC6A3, TNFRSF11A, WWP2, ARGLU1, DYNC1H1, AXIN1, BCAR1, STX16, SF3A1, AP3B2, KIDINS220, PRIM2, RAB27A, EN1, P4HA2, RUNX3, PLIN5, PRKD1, CBX4, MOK, SMYD3, MTHFD1, TSNARE1, MAP3K7, DDX10, CNR1, LRRC8D, DUSP6, DPF3, MED27, CTNNA1, ADA, RPL38, PAK2, FOXO3, THRAP3, RARA, EFNA1, GNAI1, H2AC25, FBXO32, RBFOX2, FKBP1B, HLA-DRA, PRRC2B, TTLL12, ZMAT4, LPXN, INTS1, PSMB2, MOB2, POLR2D, ASAP1, SDC4, NR2E1, LINGO3, FOXC2, LTK, VPS18, SMARCA2, IFRD1, NEURL1B, NOTCH1, NEK2, PRPF8, CDKN1A, SKOR2, MRPL28, CBFA2T3, SEC13, PICALM, PLCE1, SOCS3, PHGDH, PACSIN2, CDK8, KCNA2, XAB2, NGLY1, LSM3, RAPGEF3, PTPN11, CDH1, KIAA0930, MED21, TOE1, SLC6A5, UTP23, SSBP3, TADA2B, SON, CSRP1, SRRM2, ARID2, ITGB6, HOXA13, RGS9, MED6, ASIC2, HEBP2, NUDT2, STYX, SH3RF3, HOXC4, RPL31, RPTOR, FGF1, PAX7, ADNP2, DUSP1, ELMO1, HDAC4, PDLIM5, HTR1B, PLCG2, TRAF4, TTC27, H2BC14, TADA3, SH2B2, NRG2, GATA4, SLC9A3, NEBL, ERLIN2, RAP1GAP2, FBXO5, KIAA2012, SLITRK1, LATS2, RCSD1, MRPS16, POLR1D, NELFB, GAREM1, LMNB2, PWP2, MED13L, ELAVL1, TSR1, PPP2R2A, PSMA4, LRRC2, PIKFYVE, NKX2-3, PLEKHG5, TANK, CACNG2, PEDS1-UBE2V1, NTM, CTTN, RET, ITK, HIF1AN, DLGAP4, SMG6, SORBS2, FRMD4A, IL37, IL10RA, PFKL, NCOA3, GIPC1, SHANK2, ARHGAP12, NCOR2, GPR84, LRRC4C, LRP1B, EPHB1, MAPK1, GADD45B, COL5A1, RYR1, TSKU, RPL23A, AKT2, NUP43, CBX6, TRIM33, MARK3, CCND3, NOM1, ATP5MC1, ATG5, RALBP1, HSPA2, CBX8, MX1, NRP1, P4HB, NEDD4L, AGL, ARHGAP35, GATA3, GATAD2A, THBS1, FLNC, CHGA, BET1L, NELFA, THSD4, DEPDC5, CDKN1B, UFC1, PSMB9, RRP12, PRPF19, HIC1, JARID2, MBP, PSMB1, SDCBP, LRP5, CD4, ITGA8, TRRAP, ACACA, RETREG3, HLA-DQB1, GPN2, TSPO, NTRK2, RAP1A, ANKRD40, PTK2B, JAK1, GCH1, SALL1, ZYX, RHOB, WWTR1, RCN1, ELMO3, NR4A1, ABL2, RAB2A, KCNAB2, RGS12, DYRK1A, GSTO1, YWHAH, RARB, DDX39B, ANAPC1, KCNJ6, SEC16B, PIK3R2, SNAP25, TNS3, ROBO3, SHC1, VRK2, SLC1A2, RCOR3, IKBKB, PSTPIP1, INTS6, NCK1, DOC2B, TPD52, KANK2, KIT, FADD, MYF6, RADIL, CAND1, GATAD2B, IGDCC3, CPLX1, ARID1B, RASSF5, XPC, SIK2, EP400, ECHDC1, TAL1, GRB10, TPBG, POLR2M, ATP5PF, KDM5B, H3C6, LHX8, AP2A2, SMAD3, WSB1, MICALL2, BMI1, MAFK, PHF21B, STON1-GTF2A1L, SCRIB, SCAP, DLGAP2, DOCK5, INS-IGF2, RERE, FASLG, STX1A, SLC22A11, SNRPA1, BRF1, VAV2, HMGB1, TERT, UNC5C, DNM3, ZNF687, RTF1, TMPO, HIPK2, PRELP, MSI2, SNAP47, TOLLIP, HEY1, FOXK2, PSMB3, ADGRG5, SHANK1, H3C1, PRKCH, ARRDC2, FKBP5, UPF1, ELMO2, MICAL3, WDR11, EVL, UTP11, CASP10, DOT1L, RPA2, DNM2, PRDM16, TIRAP, BCL3, NTN1, BACH2, HRH2, TLE1, EPN1, RCOR1, RRM2, RPL17, PSMB8, MRPL58, IRAK2, GAB1, YKT6, LDB1, NFKBIB, NCBP1, MIB2, MAP3K2, MYOD1, TMEM259, GMDS, RBPJ, EPHA4, MAFF, GNAO1, HAND2, PRPF18, MEIS2, UBASH3B, RHOQ, SORBS1, CASP2, SALL3, MCM5, SRP68, DRD2, HYOU1, USP25, RRAD, SEMA3C, EPB41, TEP1, TRAF6, ORC6
Column: 13148_2022_1294_MOESM1_ESM.xlsx-Table_S6-Supplementary_Excel_Table_6_Protein-protein_interaction_network_nodes_for_airflow_limitation; 13148_2022_1294_MOESM1_ESM.xlsx-Table_S6-Unnamed_1
Caption: the elastic-net models and the mean differences (95% CIs) for continuous lung function measures (FEV**1**)  Additional file 1. Table S1. DMPs selected by elastic-net for FEV1. Table S2. DMPs selected by elastic-net for FVC. Table S3. DMPs selected by elastic-net for FEV1/FVC. Table S4. DMPs selected by elastic-net for airflow limitation. Table S5. DMPs selected by elastic-net for restrictive pattern. Table S6. Protein-protein interaction network nodes for airflow limitation. Table S7. Protein-protein interaction network edges for airflow limitation. Table S8. Protein-protein interaction network nodes for restrictive pattern. Table S9. Protein-protein interaction network edges for restrictive pattern. Table S10. Protein-protein interaction network enrichment analysis for airflow limitation. Table S11. Protein-protein interaction network enrichment analysis for restrictive pattern. Table S12. Toppcluster enrichment for FEV1, FVC, FEV1/FVC, airflow limitation and restrictive pattern. Table S13. DMPs selected by elastic-net for airflow limitation restricted to self-reported never smokers. Table S14. DMPs selected by elastic-net for airflow limitation restricted to never smokers as reported by EpiSmokEr

Genes (604): GATA4, BRD2, BIN1, UBASH3B, SH3RF1, EMC2, SOD1, ERBB4, WIPF3, ID4, GIPC1, CEP55, PSMA4, PDE4D, ANKRD44, GDPGP1, GLI2, CWC22, MFHAS1, CAP1, LPAR3, RPTOR, DCP1A, RAB14, RGS10, SSR1, PRC1, SURF6, GSE1, RASSF5, MCL1, ATG5, KIF17, TUBB6, SNRPG, SEH1L, PDIA6, VPS11, HACE1, H4C4, CHEK1, ID2, CDV3, NR2C2, BAIAP2, FABP5, STMN3, AXL, PTPRU, MORF4L1, EXOC2, DAB2, MARK3, SERTAD2, RICTOR, GNAO1, THSD4, NDUFS7, LINGO3, CDYL, SLC6A3, CPOX, LONRF2, TRIM33, SLITRK1, EPAS1, PLEC, RXRA, EPHA4, FGF19, GABPB2, SH3PXD2A, KIF1A, BCL2L11, RBM22, MICALL2, SEC61A1, ACTB, KIF13B, ERLIN2, WASL, SCRIB, POLD2, OSBP, MTHFD1, PRKCZ, ANAPC1, CTDP1, EHMT1, FANCM, PLCG2, TWNK, MAPRE2, GAPDH, STXBP1, KIT, ETV1, RASA3, DDX1, JARID2, ENC1, RETREG1, RBM19, CREBBP, OBSCN, ARID1B, NHERF2, CORO1C, MAP1B, CTNND2, CLIP4, ERCC1, ASNS, PTPRS, RALYL, POU3F1, GFUS, NRP1, PIP5KL1, CSRP1, TMEM266, INHBB, TUBB4B, H2AZ1, NCOA2, GRIN2B, TNS1, PTPN22, DLG4, UBAP1, RXRG, FUBP3, STARD13, KIFC1, RND3, BHLHE41, H3C6, ATP5MC1, GNG4, ADNP2, DICER1, NRG2, BIRC3, CDK17, PTPRM, SNRPE, TSPO, TPBGL, IKBKB, RHOQ, MYOD1, FBXO25, TBX2, KMT5A, METTL27, ENO1, ZNF687, POU3F2, TIPRL, CBX6, ZYX, SNAP47, HDAC5, ACVRL1, NEBL, ABCD4, H3C10, SEMA3C, NRROS, EHD1, SCGN, TUFM, PTK2B, RYR2, EGR1, ANK1, PICK1, NR2E1, SOCS3, CPNE5, POU2F3, CHP1, GNAS, NOP56, ETV5, MYF6, ORC5, BAIAP2L1, MAP3K10, GNAI2, MBP, SCAP, RNF207, STK36, AP3B2, TANGO2, PSMB2, GTF2F2, WIPI2, CHMP7, NOTCH4, MAP2K6, H3C4, PRKCA, FBXW7, ETHE1, SIM2, AKT1, VDAC1, GRAP, KDM2A, ZNF827, PDCD6, RCOR1, SYNE2, CALCR, RAB4A, MKNK2, BAG6, EXOC7, YWHAQ, FGF1, EARS2, RPA2, MAP1LC3B2, ZNRF2, NPAS4, SSH1, FLT4, ARHGAP35, RPS15, ACTR3B, POLR1A, EIF2AK2, DNAJA4, TBL1XR1, DPF3, CDK5, PHF5A, EZR, TOE1, STRBP, DDX10, RMI2, ELP6, AIRE, NOS2, ANXA11, ZNF513, KDM2B, TNS3, HNRNPL, PIM1, ZNF639, SIK3, MED15, ARHGAP28, DNAJC19, HERC1, AP2A2, CCT4, DLGAP2, LRPAP1, GAK, CACNA2D3, NGFR, RAD51C, SCAND3, GATAD2A, GAS7, PGD, ZNF423, MRPS9, NKX2-5, STAM, GGA1, MED26, GRIK1, STUB1, ARRDC1, CD44, SORBS3, TIMMDC1, LRP1B, EVL, PIK3CD, FZD3, SPATA2, PKM, FOXO3, SH2B2, MSH4, SNRPA1, TKT, RIPK1, MTSS1, EIF3B, ACTA1, PHC2, ECI1, OPRD1, TXNIP, RASSF4, RPL27A, POLR2M, MLLT1, NFKB2, YWHAH, TPBG, DNMT3L, UHRF1, SEC13, SEC63, ACACA, RBSN, ATP5F1D, PHGDH, HDAC4, PTPN1, EFNA1, RARB, PIP4K2C, SYF2, RNF31, PIWIL1, HSPA5, MAPKAP1, JUNB, SMARCAL1, TADA3, SS18L1, CCDC12, BOLA2, ANKRD40, NDUFS6, SEPHS1, RBM17, PACSIN2, RGS12, NFKBIE, MED21, SEMA3A, GLI3, NDUFA13, COTL1, ROBO3, CABP1, SHANK2, PPFIA1, ULK2, INPP5F, OXA1L, ARL4C, OTUB2, RANGAP1, RGS2, DNMT3A, CCDC8, E2F8, MIB2, SLC12A7, PTPRE, RRM2, NEDD9, ACVR1, H2AC25, DHX8, SLIT3, RSRC1, BCL3, RAPGEF2, RBCK1, ADGRL1, PEDS1-UBE2V1, PEPD, MAP4, MRPL21, DYNC1H1, HDAC11, VPS28, LRMDA, U2SURP, MAP3K19, UCHL3, EIF3J, SETD1B, PRKD1, CECR2, ELAVL1, PPP6C, PAX2, LARP1, TLX1, E2F1, PTMA, MSH2, UNKL, RPH3AL, PXN, DUSP22, ABL2, UFM1, TDRD9, ZHX2, ELMO1, MTHFD1L, DOCK5, EBF2, SF3A1, CACNB2, CLPB, XPNPEP1, TUBA3E, DMC1, NTF4, LRRC8D, INSIG1, USP35, CYBRD1, PTBP3, ATP5PF, RRP12, SORBS2, MED13L, CNR1, GNAL, ZNF396, ARID1A, SMARCA4, BRF1, ESR2, ANK3, RGMA, STK40, UBA52, PPP1R7, BUD13, TAMALIN, KSR2, VAV2, CDH1, INTS6, ARNT2, TRIL, CPLX1, LMNB1, PLXNA2, NPAS3, EDEM3, NAB1, PRKRIP1, GCFC2, SOX9, IGDCC3, SH3GL1, RFWD3, PTGR1, ICAM3, LTK, HTR6, PMAIP1, USP3, OAT, TRIB1, WWP2, RNF181, HMGB1, KHDRBS1, BCAR1, BCL11B, EGFR, TEC, PIP5K1C, GNB1, ADRA2C, KRT8, MED27, IGF1R, MYL12B, CACNA1A, AP1B1, NOX5, DOT1L, ATXN1, CACNA1C, POLR2D, PIWIL2, PWP2, UBE2C, MAP3K2, ARL4A, NOM1, ANKS1A, INTS2, SIM1, FLNB, PSTPIP1, LRFN3, SORBS1, PTPA, KIAA2012, AKT2, TCERG1L, PLCE1, PTPN23, MX1, DTNBP1, RPA1, SLC9A3, SMURF1, TSKU, STN1, CXCR4, RASIP1, PPP6R2, RPS6KA4, FOS, INSIG2, CHD4, MAP2K2, ETS1, UBE2E1, P4HA2, P4HB, DNM1, NUMB, TTI1, EGR2, MAPK14, PRUNE2, EGLN1, LRRC4C, NCOR2, AGL, CCT8L2, ERC2, MAP2K5, KIAA1958, RFK, MEN1, NUDT21, CBX3, CTTN, CBX4, SLC12A2, SRSF2, EPB41L1, GRIN3A, DOCK4, PRPF19, UBE2V2, GAA, USP22, SPEG, NKX2-3, KCNA2, CHMP4B, PSMD9, RAD51B, SASH1, NR1H2, TRAF4, RPL31, NDUFS3, TXN2, UBE2Q2, LRRC2, KCNAB2, RAB31, STAM2, PSMB8, ECHDC1, RAPH1, PC, PRDX6, BMP4, MYO18B, FGFR4, RABGEF1, FAAP100, RBPJ, ANK2, SRC, TONSL, EPHB1, RPL36, NOC4L, KLHL25, RAI14, SF3B5, MYLIP, UBTF, EBF3, GOT1, NDUFV2, ABCC1, HRAS, DDX50, NDUFS4, ACTR5, BMI1, H2AC4, RALGDS, NAIF1
Column: 13148_2022_1294_MOESM1_ESM.xlsx-Table_S8-Supplementary_Excel_Table_8_Protein-protein_interaction_network_nodes_for_restrictive_pattern; 13148_2022_1294_MOESM1_ESM.xlsx-Table_S8-Unnamed_1

Genes (8): AHRR, F2RL3, SOCS3, GPR15, CDKN1B, ALPG, IER3, TMEM184B
Column: 13148_2022_Article_1294.nxml--Gene
Caption: Table **4**  Effect estimates and p values of the CpGs identified in the meta-analysis by Imboden et al. that were replicated in the SHSAHRRF2RL3ALPPL2IER3GPR15SOCS3TMEM184BCDKN1B

Paper: PMC9185990
